Paper: PMC12112571
Source: Rummagene, which extracts columns of genes from supplementary tables. Genes are given as human symbols even where the study used another organism, and not in the table's order.

Column: ijms-26-04848.nxml-Table_1-Gene
Genes (8): FOS, HSPA5, MAPK10, ELF3, UCN2, GADD45A, MAP3K8, GAPDH
